Paper: PMC10134747
Gene lists read by software from the paper's tables and supplementary files (Rummagene). Names were converted to human gene symbols, whatever the organism studied; row order is not kept.

Column: v1.xml-Table_1-Genetic_defect
Genes (8): AIRE, EXTL3, FOXI3, FOXN1, PAX1, TBX1, TBX2, TTC7A
